Paper: PMC7114903
Source: Rummagene, which extracts columns of genes from supplementary tables. Genes are given as human symbols even where the study used another organism, and not in the table's order.

Column: main.nxml--No_cases_controls_combined
Caption: candidate gene and validation reports of GWAS-identified SNPs that are associated with VTE risk. **Table 4**  VTE related-genes reported by GWAS and their putative links with cancer hallmarksF5CCDC181 (C1orf114)ABORegulation of plasmatic levels of von Willebrand factor (vWF) [11]C4BPBNME7FGB/FGG/FGAImmune response [20]Augmentation of the proliferative effect of fibroblast growth factor‐2 (FGF‐2) [21]F11Generation of thrombinSLC19A2F2CNTN6OTUD7ASV2CSUSD1PROCRZFPM2 (FOG2)Angiogenesis [30]TSPAN15SLC44A2FUNDC2COX7A2LEPHA3B3GAT2THBDLEMD3 (MAN1)LY86 (MD-1)LOC100130298
Genes (50): ACTR3B ADAM29 AK4 AKR1C2 APCDD1 ARHGEF28 ARNT2 BRWD1 CHRM3 DGKB DLC1 DNAI3 EFEMP1 FAM209B FBXO15 FGF14 GNA14 GRIN2A GSG1L2 IGSF21 IRX3 LRRC70 MGLL NAALADL2 NEBL OLFML2A PCMTD1 PIEZO2 PLXNA4 PPP1R3G PSAT1 RAB11FIP3 RFC3 RGMB RNF44 RSAD2 SFXN1 SGK1 SMIM23 SOX5 SURF6 TAF4B TAFA5 TBX5 TLE3 TRIM71 TSEN15 UQCC1 YEATS4 ZC3H3

Column: main.nxml--Gene
Genes (19): ABO C4BPB CCDC181 CNTN6 COX7A2L EPHA3 F11 F2 F5 FUNDC2 NME7 OTUD7A PROCR SLC19A2 SLC44A2 SUSD1 SV2C TSPAN15 ZFPM2

Column: main.nxml--Genes
Genes (19): ABO B3GAT2 C4BPB CNTN6 COX7A2L EPHA3 F11 F2 F5 FUNDC2 NME7 OTUD7A PROCR SLC19A2 SLC44A2 SUSD1 SV2C THBD TSPAN15
